Paper: PMC7131892 (part 113 of 222)
Gene lists read by software from the paper's tables and supplementary files (Rummagene). Names were converted to human gene symbols, whatever the organism studied; row order is not kept.

Column: NIHMS1554664-supplement-Sup_DataSet_4.xlsx-GO_SCZ_AB-Unnamed_290
Genes (14): ALOX15B, ARRB2, BBS4, BLOC1S5, CPLX1, HOXB7, HTR3A, IFNA13, MAML1, MAPK11, MARCHF1, NCAM1, PLA2G1B, SRA1

Column: NIHMS1554664-supplement-Sup_DataSet_4.xlsx-GO_SCZ_AB-Unnamed_291
Genes (14): CACNG2, CRTC3, CSNK1D, CYTL1, IFNA17, KMT2B, LAMTOR1, MYCBP, PCYOX1L, PRKG1, PTGR3, ROR2, SRSF2, TBC1D28

Column: NIHMS1554664-supplement-Sup_DataSet_4.xlsx-GO_SCZ_AB-Unnamed_292
Genes (13): ANAPC11, BLOC1S2, CCZ1B, CDC42EP2, DBF4B, GRK1, IFNA4, KCNAB1, MAP1A, PKHD1, SKOR2, TGFB1I1, TH

Column: NIHMS1554664-supplement-Sup_DataSet_4.xlsx-GO_SCZ_AB-Unnamed_293
Genes (13): ADIPOQ, ALK, ARK2C, ATP6V1B2, DOCK1, HSBP1L1, LYN, MAPK12, MYO18A, NCOR1, PRRT2, RACGAP1, TACR3

Column: NIHMS1554664-supplement-Sup_DataSet_4.xlsx-GO_SCZ_AB-Unnamed_294
Genes (12): BCAS3, FBXO15, GTF2A1L, NAPRT, P2RY1, PNOC, PRKAG1, RILPL2, SBK1, TPCN2, TRAPPC4, TRIM8

Column: NIHMS1554664-supplement-Sup_DataSet_4.xlsx-GO_SCZ_AB-Unnamed_295
Genes (12): ACSM5, BICD1, CTNND2, KIF5C, LRRK2, MVB12A, N4BP2L2, NEUROD2, PDLIM5, TAF4B, TBC1D9B, VLDLR

Column: NIHMS1554664-supplement-Sup_DataSet_4.xlsx-GO_SCZ_AB-Unnamed_296
Genes (12): ACSM2A, AKT1, ALCAM, CEBPA, GFRA1, PELP1, PTEN, SCN11A, SERPINA1, STK40, STOM, TGFBR2

Column: NIHMS1554664-supplement-Sup_DataSet_4.xlsx-GO_SCZ_AB-Unnamed_297
Genes (12): ACOT1, CADPS, CBLC, CPT1C, DNM3, EID1, GABARAP, PRNP, RABGAP1L, STK31, SURF4, TP53

Column: NIHMS1554664-supplement-Sup_DataSet_4.xlsx-GO_SCZ_AB-Unnamed_298
Genes (11): CD2AP, IRS2, KCNAB1, MALT1, PIK3R4, POU4F1, PTGES2, RPL11, RPTOR, SPDYA, UBB

Column: NIHMS1554664-supplement-Sup_DataSet_4.xlsx-GO_SCZ_AB-Unnamed_299
Genes (11): CYP4F2, DAPK1, LAMTOR1, MYD88, PHETA1, PRDM16, PRKCD, PSMA5, RANBP2, ROBO1, ZNF804A

Column: NIHMS1554664-supplement-Sup_DataSet_4.xlsx-GO_SCZ_AB-Unnamed_300
Genes (11): ADPRHL1, ALCAM, BCL10, CDC25A, COP1, CYP4F12, INSR, NEK5, RELA, TMEM138, UVRAG

Column: NIHMS1554664-supplement-Sup_DataSet_4.xlsx-GO_SCZ_AB-Unnamed_301
Genes (11): ANGPT1, COMMD1, ENC1, F5, HDGF, INSIG1, MAP3K5, RICTOR, SIDT2, USP21, ZNF804A

Column: NIHMS1554664-supplement-Sup_DataSet_4.xlsx-GO_SCZ_AB-Unnamed_302
Genes (11): ARNT, CDK5, CYP4F3, DSN1, DTL, GRK6, KIF5B, KNDC1, OBSCN, RUNDC1, TRIB1

Column: NIHMS1554664-supplement-Sup_DataSet_4.xlsx-GO_SCZ_AB-Unnamed_303
Genes (11): ABCB9, FEZ2, GNB2, JUP, PPARA, RABGEF1, RPS27A, RPS6KL1, SYT15, TP53BP2, YWHAZ

Column: NIHMS1554664-supplement-Sup_DataSet_4.xlsx-GO_SCZ_AB-Unnamed_304
Genes (11): CDK5R2, CYP4A11, ELMO1, HES6, PIM3, PLBD2, PPP1CA, SYK, TLR6, TXNDC8, UBXN4

Column: NIHMS1554664-supplement-Sup_DataSet_4.xlsx-GO_SCZ_AB-Unnamed_305
Genes (11): ABRA, AGFG1, CAND2, DACT1, HACD4, LPAR3, NDUFC2, PSD3, SPOPL, TBC1D8, TLK1

Column: NIHMS1554664-supplement-Sup_DataSet_4.xlsx-GO_SCZ_AB-Unnamed_306
Genes (11): AKR1C3, ATP6V1G3, CDC42BPB, CMKLR1, FABP9, MAP6, PLK3, PRDX3, UBA3, UBR3, WHAMM

Column: NIHMS1554664-supplement-Sup_DataSet_4.xlsx-GO_SCZ_AB-Unnamed_307
Genes (11): ACADSB, ANKRD2, AP1S3, BRMS1, DAG1, DCAF1, DIS3L2, MTOR, SNX2, SPTBN2, TIAM1

Column: NIHMS1554664-supplement-Sup_DataSet_4.xlsx-GO_SCZ_AB-Unnamed_308
Genes (10): ADH7, CNTNAP2, DAB2, DGKQ, FGF18, FZD4, GRK5, KLHL8, SAMD9, SPRED1

Column: NIHMS1554664-supplement-Sup_DataSet_4.xlsx-GO_SCZ_AB-Unnamed_309
Genes (11): ANKRD28, AVPR1A, BRSK2, LPCAT1, MISO1, PIK3R1, RAB11FIP1, RNF175, SEZ6L2, THEM5, TOP1

Column: NIHMS1554664-supplement-Sup_DataSet_4.xlsx-GO_SCZ_AB-Unnamed_310
Genes (10): ACSL5, BAG5, BDP1, LSM1, MAP3K3, NKD2, PDE6D, SPACA7, SYT3, TRAF6

Column: NIHMS1554664-supplement-Sup_DataSet_4.xlsx-GO_SCZ_AB-Unnamed_311
Genes (11): BMPR2, CABP4, CYP2F1, DDIT3, FRS2, KCNE3, MCOLN2, NRG1, PURB, SKP2, TBC1D26

Column: NIHMS1554664-supplement-Sup_DataSet_4.xlsx-GO_SCZ_AB-Unnamed_312
Genes (11): ABCA5, BAIAP2, CDKL4, FOSL1, ILK, KIT, MYO1D, MYO5A, NCAPG2, PLK2, VPS16

Column: NIHMS1554664-supplement-Sup_DataSet_4.xlsx-GO_SCZ_AB-Unnamed_313
Genes (11): ATP6V1C1, CDK5R1, CYP2A13, DGKI, MAPK7, MTDH, MYO1D, RNF145, SPHK1, TSSK2, VAMP2

Column: NIHMS1554664-supplement-Sup_DataSet_4.xlsx-GO_SCZ_AB-Unnamed_314
Genes (10): BASP1, BRAF, CDK5R1, CDKN2A, ELOVL2, NHLH2, PCYOX1L, PIP4P2, PRKCB, STK38L

Column: NIHMS1554664-supplement-Sup_DataSet_4.xlsx-GO_SCZ_AB-Unnamed_315
Genes (10): CYP2A7, FMNL2, GRIN1, KCNA2, PI4K2A, PIDD1, PLK1, RMND5B, TSSK1B, ZEB1

Column: NIHMS1554664-supplement-Sup_DataSet_4.xlsx-GO_SCZ_AB-Unnamed_316
Genes (11): ANKRD1, CHMP1B, CSNK1E, ECI2, JUN, KLHL3, NRG2, RRAGA, SLC17A8, SMAD3, ULK1

Column: NIHMS1554664-supplement-Sup_DataSet_4.xlsx-GO_SCZ_AB-Unnamed_317
Genes (10): GNAQ, GOLGA2, KCNA3, MTOR, NME2, NRXN1, PPP1R9A, RNF44, TCF7L2, UBE2N

Column: NIHMS1554664-supplement-Sup_DataSet_4.xlsx-GO_SCZ_AB-Unnamed_318
Genes (10): CDK11B, CES1, DRAM2, GPRC5B, KCNA2, NEUROG2, NQO1, PPRC1, RGL4, RNF217

Column: NIHMS1554664-supplement-Sup_DataSet_4.xlsx-GO_SCZ_AB-Unnamed_319
Genes (11): ABR, CCT8, CDK3, CHRM2, CPT1B, CRK, CTNNBIP1, DOC2B, GNA12, IRX3, PDCD11

Column: NIHMS1554664-supplement-Sup_DataSet_4.xlsx-GO_SCZ_AB-Unnamed_320
Genes (10): ACOT6, EEF1A1, KALRN, NOD2, PARP10, PENK, PRKDC, RPS3, SLC17A8, TLK2

Column: NIHMS1554664-supplement-Sup_DataSet_4.xlsx-GO_SCZ_AB-Unnamed_321
Genes (10): C14orf39, CDK12, CSNK2A3, DDN, ERLIN2, MTA2, NRXN1, RALGDS, SEC13, TECRL

Column: NIHMS1554664-supplement-Sup_DataSet_4.xlsx-GO_SCZ_AB-Unnamed_322
Genes (9): ACAN, CACNB3, CDKN2A, CHRM2, COMMD7, FOXS1, HACD2, KCNJ14, PKN3

Column: NIHMS1554664-supplement-Sup_DataSet_4.xlsx-GO_SCZ_AB-Unnamed_323
Genes (9): FBXO10, FZD2, KCNB2, LTC4S, MAP4K2, PENK, SHC1, SPPL3, TBX6

Column: NIHMS1554664-supplement-Sup_DataSet_4.xlsx-GO_SCZ_AB-Unnamed_324
Genes (9): CCR4, FGFR4, GSTM2, HCLS1, HMGA2, KCNA4, SACK1B, SLC30A2, UBC

Column: NIHMS1554664-supplement-Sup_DataSet_4.xlsx-GO_SCZ_AB-Unnamed_325
Genes (9): ABTB3, CD1D, CNTN2, DVL3, EXOC7, FOXO1, MLKL, NPM1, NUDT19

Column: NIHMS1554664-supplement-Sup_DataSet_4.xlsx-GO_SCZ_AB-Unnamed_326
Genes (9): CD1B, EIF4E, FMNL3, FNTA, KCND2, PLIN5, RNF144A, RNF41, TRAK1

Column: NIHMS1554664-supplement-Sup_DataSet_4.xlsx-GO_SCZ_AB-Unnamed_327
Genes (9): ACSM4, BICDL2, CD1E, CIB1, CLDN5, FBXO4, NEUROG1, NR4A2, STAT3

Column: NIHMS1554664-supplement-Sup_DataSet_4.xlsx-GO_SCZ_AB-Unnamed_328
Genes (9): ADGRG3, ATP13A2, CACUL1, CNTN2, DMWD, FADS3, FGF19, TNIP2, TRIP12

Column: NIHMS1554664-supplement-Sup_DataSet_4.xlsx-GO_SCZ_AB-Unnamed_329
Genes (9): ARK2N, ATP6V0D1, CAMK1D, CEBPG, GPX1, JAK1, KCNQ3, LAMP1, TRIM49

Column: NIHMS1554664-supplement-Sup_DataSet_4.xlsx-GO_SCZ_AB-Unnamed_330
Genes (9): ADRA2C, APOC2, DENND2D, GAS6, GRM5, RTN4RL1, TRIM11, USP12, VPS11

Column: NIHMS1554664-supplement-Sup_DataSet_4.xlsx-GO_SCZ_AB-Unnamed_331
Genes (9): ACAD11, CDC42EP3, DAB2, GABPA, MFSD12, PCDH9, ROR2, TRIM52, ZPBP2

Column: NIHMS1554664-supplement-Sup_DataSet_4.xlsx-GO_SCZ_AB-Unnamed_332
Genes (9): ANAPC1, AP2M1, AP3M1, GABRA5, MIF, MMS19, RGS14, SLMAP, TRAIP

Column: NIHMS1554664-supplement-Sup_DataSet_4.xlsx-GO_SCZ_AB-Unnamed_333
Genes (9): AMACR, ARHGEF3, CIB1, CYB561A3, NF2, PPARGC1B, PRKD1, PTK2, RANBP2

Column: NIHMS1554664-supplement-Sup_DataSet_4.xlsx-GO_SCZ_AB-Unnamed_334
Genes (9): AIMP1, FBXL2, GRIP1, INPP5J, MAPT, PTAFR, STING1, TPCN2, UGT1A8

Column: NIHMS1554664-supplement-Sup_DataSet_4.xlsx-GO_SCZ_AB-Unnamed_335
Genes (9): CIB1, EIF6, LAPTM5, MIDEAS, MON1A, NPR1, RMND5A, ROR1, RTN4RL2

Column: NIHMS1554664-supplement-Sup_DataSet_4.xlsx-GO_SCZ_AB-Unnamed_336
Genes (9): BLOC1S4, CCK, DECR2, FAF1, FBXO8, LIMS1, MED19, SDC3, TRIP12

Column: NIHMS1554664-supplement-Sup_DataSet_4.xlsx-GO_SCZ_AB-Unnamed_337
Genes (9): GLDN, KCNJ11, NCSTN, PLA2G4B, RANBP3L, SIGIRR, SKI, UCHL1, YWHAG

Column: NIHMS1554664-supplement-Sup_DataSet_4.xlsx-GO_SCZ_AB-Unnamed_338
Genes (9): GSTA1, LONRF1, MAPT, PIGR, ROR1, SMAD1, TRPV2, USF1, WDR41

Column: NIHMS1554664-supplement-Sup_DataSet_4.xlsx-GO_SCZ_AB-Unnamed_339
Genes (9): BUB3, CDH2, CTSS, INS, MCRS1, PTCH1, RHOBTB3, RTN4RL2, SNF8

Column: NIHMS1554664-supplement-Sup_DataSet_4.xlsx-GO_SCZ_AB-Unnamed_340
Genes (9): ATF7, CCK, CTBP1, ELOC, HTD2, IL3, P2RX2, TMEM79, TNFRSF4

Column: NIHMS1554664-supplement-Sup_DataSet_4.xlsx-GO_SCZ_AB-Unnamed_341
Genes (9): CHP1, CRTC2, CSF2, CYP2A6, DCC, DNER, KIF5B, MNDA, PSMA8

Column: NIHMS1554664-supplement-Sup_DataSet_4.xlsx-GO_SCZ_AB-Unnamed_342
Genes (8): FOXH1, KCNJ11, PPM1D, SKOR1, STXBP5, USP43, USP7, WDFY3

Column: NIHMS1554664-supplement-Sup_DataSet_4.xlsx-GO_SCZ_AB-Unnamed_343
Genes (8): COMMD6, ERC2, GYG1, LRRK2, SOCS5, SYTL3, USP25, ZNF653

Column: NIHMS1554664-supplement-Sup_DataSet_4.xlsx-GO_SCZ_AB-Unnamed_344
Genes (8): APOD, DTX3L, PTEN, RELN, RNF20, TAGAP, TAL1, TRPV2

Column: NIHMS1554664-supplement-Sup_DataSet_4.xlsx-GO_SCZ_AB-Unnamed_345
Genes (8): IL1RAP, MICALL2, NFIA, NRN1L, PRKCD, RPS7, S100A5, VPS37A

Column: NIHMS1554664-supplement-Sup_DataSet_4.xlsx-GO_SCZ_AB-Unnamed_346
Genes (8): ABCA1, FRMD5, HDAC2, LRRK2, MFSD8, NLRP3, TRPV1, USP16

Column: NIHMS1554664-supplement-Sup_DataSet_4.xlsx-GO_SCZ_AB-Unnamed_347
Genes (8): BLOC1S2, GAPVD1, MYO5A, NEUROD1, QARS1, SH3RF2, WDR41, ZNF431

Column: NIHMS1554664-supplement-Sup_DataSet_4.xlsx-GO_SCZ_AB-Unnamed_348
Genes (8): ANXA4, BBS5, GRM7, MBP, RAD9A, STOML2, TLR3, UBE2L6

Column: NIHMS1554664-supplement-Sup_DataSet_4.xlsx-GO_SCZ_AB-Unnamed_349
Genes (8): ARHGEF40, BUB1B, DAGLB, ERCC3, NBEA, NTNG2, NTRK1, PELI1

Column: NIHMS1554664-supplement-Sup_DataSet_4.xlsx-GO_SCZ_AB-Unnamed_350
Genes (8): ARC, HPS6, MIOS, NF1, NTAN1, RELA, RNF25, ZNF675

Column: NIHMS1554664-supplement-Sup_DataSet_4.xlsx-GO_SCZ_AB-Unnamed_351
Genes (8): FABP5, FRS2, IRAK4, KLHL40, RHOD, SCN8A, SMURF1, STK36

Column: NIHMS1554664-supplement-Sup_DataSet_4.xlsx-GO_SCZ_AB-Unnamed_352
Genes (8): BRI3, CKS1B, DDRGK1, EOMES, MTOR, PRKCB, RNF111, STMN3

Column: NIHMS1554664-supplement-Sup_DataSet_4.xlsx-GO_SCZ_AB-Unnamed_353
Genes (8): AP1G1, BRINP2, CARD11, CTSB, HDAC11, MAP3K11, MYO5A, UBXN11

Column: NIHMS1554664-supplement-Sup_DataSet_4.xlsx-GO_SCZ_AB-Unnamed_354
Genes (8): ATG7, IFI16, INPP5F, SGSM1, TMEM74, TRIB1, WWP2, ZFAND2B

Column: NIHMS1554664-supplement-Sup_DataSet_4.xlsx-GO_SCZ_AB-Unnamed_355
Genes (8): ADCY6, GJC2, HGSNAT, KIF13B, NTRK1, PINK1, TBC1D16, YEATS2

Column: NIHMS1554664-supplement-Sup_DataSet_4.xlsx-GO_SCZ_AB-Unnamed_356
Genes (8): CCAR2, CD3E, DNM3, FANK1, HEYL, MYO5B, VCP, ZBTB4

Column: NIHMS1554664-supplement-Sup_DataSet_4.xlsx-GO_SCZ_AB-Unnamed_357
Genes (8): BORCS5, BRSK2, CARD16, FBXW5, MBP, RAB8A, TOP1, UBXN7

Column: NIHMS1554664-supplement-Sup_DataSet_4.xlsx-GO_SCZ_AB-Unnamed_358
Genes (8): CDC42EP5, CTBP2, GIGYF2, HMGB2, NTRK1, PIP4P1, TRIM13, UBE2Z

Column: NIHMS1554664-supplement-Sup_DataSet_4.xlsx-GO_SCZ_AB-Unnamed_359
Genes (8): ATL1, BMPR2, CHUK, HAND2, HPS6, SNF8, TRAF6, TRAPPC9

Column: NIHMS1554664-supplement-Sup_DataSet_4.xlsx-GO_SCZ_AB-Unnamed_360
Genes (8): ATG13, CCT2, CITED2, CTNND1, DAPK3, DCTN1, PHB2, UBR1

Column: NIHMS1554664-supplement-Sup_DataSet_4.xlsx-GO_SCZ_AB-Unnamed_361
Genes (8): AMFR, BORCS7, CALM1, DACT2, ITGA1, PTPN2, RILP, UBA52

Column: NIHMS1554664-supplement-Sup_DataSet_4.xlsx-GO_SCZ_AB-Unnamed_362
Genes (8): ANG, NFAM1, PLEKHF1, RAB3IL1, TBX20, TOM1L2, UBQLN4, UNC13B

Column: NIHMS1554664-supplement-Sup_DataSet_4.xlsx-GO_SCZ_AB-Unnamed_363
Genes (8): ARF4, SFN, SMPD1, SMURF1, SOX17, TLR9, VPS16, VPS28

Column: NIHMS1554664-supplement-Sup_DataSet_4.xlsx-GO_SCZ_AB-Unnamed_364
Genes (8): BGLAP, CDK5R1, GRM3, MED30, RHOH, SQSTM1, TPP1, UBE2V1

Column: NIHMS1554664-supplement-Sup_DataSet_4.xlsx-GO_SCZ_AB-Unnamed_365
Genes (7): AP1G1, INPP5F, PSMC2, PYDC2, SMCR8, TRAPPC11, YWHAZ

Column: NIHMS1554664-supplement-Sup_DataSet_4.xlsx-GO_SCZ_AB-Unnamed_366
Genes (6): ANPEP, DCAF13, GDNF, GJC2, HNRNPA0, INS

Column: NIHMS1554664-supplement-Sup_DataSet_4.xlsx-GO_SCZ_AB-Unnamed_367
Genes (7): ANG, CCNF, GRB2, GTF2A1, IRS1, TRIM34, VPS39

Column: NIHMS1554664-supplement-Sup_DataSet_4.xlsx-GO_SCZ_AB-Unnamed_368
Genes (6): RCC2, TTC8, UBXN1, UBXN6, VPS16, XPO6

Column: NIHMS1554664-supplement-Sup_DataSet_4.xlsx-GO_SCZ_AB-Unnamed_369
Genes (6): DACT1, PTPN11, RILP, SYVN1, TBC1D10B, TENM3

Column: NIHMS1554664-supplement-Sup_DataSet_4.xlsx-GO_SCZ_AB-Unnamed_370
Genes (6): CNTF, FIZ1, NSD1, PTK2, USP24, WDR81

Column: NIHMS1554664-supplement-Sup_DataSet_4.xlsx-GO_SCZ_AB-Unnamed_371
Genes (6): ATG16L2, PAK2, RGPD8, SNAPC4, TWF2, USP1

Column: NIHMS1554664-supplement-Sup_DataSet_4.xlsx-GO_SCZ_AB-Unnamed_372
Genes (6): ANKRD2, MYRIP, PCDHGB1, SACK1H, TRIM58, VASN

Column: NIHMS1554664-supplement-Sup_DataSet_4.xlsx-GO_SCZ_AB-Unnamed_373
Genes (5): DCST1, LMBRD1, NPM1, PSMC3, TRAPPC1

Column: NIHMS1554664-supplement-Sup_DataSet_4.xlsx-GO_SCZ_AB-Unnamed_374
Genes (5): ANKZF1, DENND5B, HIF1AN, NSG1, PRKAG1

Column: NIHMS1554664-supplement-Sup_DataSet_4.xlsx-GO_SCZ_AB-Unnamed_375
Genes (5): AKAP13, BRD7, ERCC6L2, PLA2G4F, STT3B

Column: NIHMS1554664-supplement-Sup_DataSet_4.xlsx-GO_SCZ_AB-Unnamed_376
Genes (5): LCK, NOLC1, PCSK9, PLEKHG5, PYHIN1

Column: NIHMS1554664-supplement-Sup_DataSet_4.xlsx-GO_SCZ_AB-Unnamed_377
Genes (5): AP2A2, APBB1, RASGRP4, RNASE2, RYBP

Column: NIHMS1554664-supplement-Sup_DataSet_4.xlsx-GO_SCZ_AB-Unnamed_378
Genes (5): DAZAP2, KNDC1, PSMD6, RNASE3, TAF10

Column: NIHMS1554664-supplement-Sup_DataSet_4.xlsx-GO_SCZ_AB-Unnamed_379
Genes (5): CHEK2, GNB2, PRKCB, RCHY1, SDC2

Column: NIHMS1554664-supplement-Sup_DataSet_4.xlsx-GO_SCZ_AB-Unnamed_380
Genes (5): DTX3L, NAB2, RASGRP1, SCN5A, SPNS1

Column: NIHMS1554664-supplement-Sup_DataSet_4.xlsx-GO_SCZ_AB-Unnamed_381
Genes (5): BAP1, GUSB, MAP3K11, PLA2G6, SMAD3

Column: NIHMS1554664-supplement-Sup_DataSet_4.xlsx-GO_SCZ_AB-Unnamed_382
Genes (5): NET1, NKX3-1, RNF168, STING1, TRAPPC1

Column: NIHMS1554664-supplement-Sup_DataSet_4.xlsx-GO_SCZ_AB-Unnamed_383
Genes (5): CDK12, CIB1, MAD2L1, SPTBN2, TMEM192

Column: NIHMS1554664-supplement-Sup_DataSet_4.xlsx-GO_SCZ_AB-Unnamed_384
Genes (5): DAPK3, FAF1, FBXO8, NSG2, RIN1

Column: NIHMS1554664-supplement-Sup_DataSet_4.xlsx-GO_SCZ_AB-Unnamed_385
Genes (5): ANAPC10, BTC, GLB1, RCOR2, SOCS1

Column: NIHMS1554664-supplement-Sup_DataSet_4.xlsx-GO_SCZ_AB-Unnamed_386
Genes (5): DENND6A, GABARAP, PRKN, RANBP3L, SOST

Column: NIHMS1554664-supplement-Sup_DataSet_4.xlsx-GO_SCZ_AB-Unnamed_387
Genes (5): KCTD13, RBPJ, RNF180, SHC4, STX8

Column: NIHMS1554664-supplement-Sup_DataSet_4.xlsx-GO_SCZ_AB-Unnamed_388
Genes (5): ARHGAP1, NRG3, PA2G4, PTTG1, STAT3

Column: NIHMS1554664-supplement-Sup_DataSet_4.xlsx-GO_SCZ_AB-Unnamed_389
Genes (5): FPR1, IRS2, TBC1D10C, USP49, ZBTB49

Column: NIHMS1554664-supplement-Sup_DataSet_4.xlsx-GO_SCZ_AB-Unnamed_390
Genes (5): ATOH8, DENND2C, GAA, PPP1CC, SHH

Column: NIHMS1554664-supplement-Sup_DataSet_4.xlsx-GO_SCZ_AB-Unnamed_391
Genes (5): C3AR1, MAPT, RIMS2, SIN3A, TMUB1

Column: NIHMS1554664-supplement-Sup_DataSet_4.xlsx-GO_SCZ_AB-Unnamed_392
Genes (5): AZU1, GRIN1, HNRNPF, NBR1, TMEM67

Column: NIHMS1554664-supplement-Sup_DataSet_4.xlsx-GO_SCZ_AB-Unnamed_393
Genes (5): ALKAL2, GNB2, SMCR8, UBAP1, ZFPM2

Column: NIHMS1554664-supplement-Sup_DataSet_4.xlsx-GO_SCZ_AB-Unnamed_394
Genes (5): ALKAL1, EPS8L2, FOS, RAB37, VCP

Column: NIHMS1554664-supplement-Sup_DataSet_4.xlsx-GO_SCZ_AB-Unnamed_395
Genes (5): AP2A1, HPSE, PSMC3, SIX2, ULK1

Column: NIHMS1554664-supplement-Sup_DataSet_4.xlsx-GO_SCZ_AB-Unnamed_396
Genes (5): ABTB2, CSPG4, FOXA3, GRB2, SRC

Column: NIHMS1554664-supplement-Sup_DataSet_4.xlsx-GO_SCZ_AB-Unnamed_397
Genes (5): BTRC, DACT3, ERBB4, PSMD1, SLC26A5

Column: NIHMS1554664-supplement-Sup_DataSet_4.xlsx-GO_SCZ_AB-Unnamed_398
Genes (5): ATF7, BAG5, MAP3K5, RCC2, SLCO4C1

Column: NIHMS1554664-supplement-Sup_DataSet_4.xlsx-GO_SCZ_AB-Unnamed_399
Genes (5): ARIH1, CDC42EP4, CTSF, INKA2, SDR16C5

Column: NIHMS1554664-supplement-Sup_DataSet_4.xlsx-GO_SCZ_AB-Unnamed_400
Genes (5): CUL5, KICS2, KIF13B, RCC1, TADA3

Column: NIHMS1554664-supplement-Sup_DataSet_4.xlsx-GO_SCZ_AB-Unnamed_401
Genes (5): ANAPC16, AVPR1B, FGD6, JUNB, TMEM9B

Column: NIHMS1554664-supplement-Sup_DataSet_4.xlsx-GO_SCZ_AB-Unnamed_402
Genes (5): ASXL1, CTNND1, HSP90B1, PAK2, RNF152

Column: NIHMS1554664-supplement-Sup_DataSet_4.xlsx-GO_SCZ_AB-Unnamed_403
Genes (5): DPP7, PLK1, PPID, RPH3AL, RYR2

Column: NIHMS1554664-supplement-Sup_DataSet_4.xlsx-GO_SCZ_AB-Unnamed_404
Genes (5): CALM1, CXXC5, MAP1A, RNF41, SLC38A9

Column: NIHMS1554664-supplement-Sup_DataSet_4.xlsx-GO_SCZ_AB-Unnamed_405
Genes (5): ANXA2, FBXO22, HDAC3, MTOR, ULK1

Column: NIHMS1554664-supplement-Sup_DataSet_4.xlsx-GO_SCZ_AB-Unnamed_406
Genes (5): BCL2, CD247, GBA1, SPATA13, WDR81

Column: NIHMS1554664-supplement-Sup_DataSet_4.xlsx-GO_SCZ_AB-Unnamed_407
Genes (5): ARHGEF37, CD3E, CHID1, JMJD1C, KCTD5

Column: NIHMS1554664-supplement-Sup_DataSet_4.xlsx-GO_SCZ_AB-Unnamed_408
Genes (5): DDB1, GRK5, ID4, RABIF, THBD

Column: NIHMS1554664-supplement-Sup_DataSet_4.xlsx-GO_SCZ_AB-Unnamed_409
Genes (5): CSDC2, FUCA1, GDPGP1, PBK, PRC1

Column: NIHMS1554664-supplement-Sup_DataSet_4.xlsx-GO_SCZ_AB-Unnamed_410
Genes (5): ARNT2, GPC5, GRIN2A, PJA2, RNF187

Column: NIHMS1554664-supplement-Sup_DataSet_4.xlsx-GO_SCZ_AB-Unnamed_411
Genes (5): ABCA13, DENND5A, KCTD6, RARG, SPDYC

Column: NIHMS1554664-supplement-Sup_DataSet_4.xlsx-GO_SCZ_AB-Unnamed_412
Genes (5): DCTN1, KAT5, RNF181, TMEM150B, XPOT

Column: NIHMS1554664-supplement-Sup_DataSet_4.xlsx-GO_SCZ_AB-Unnamed_413
Genes (5): CEP43, FMNL1, MYL11, RELA, UBE2V2

Column: NIHMS1554664-supplement-Sup_DataSet_4.xlsx-GO_SCZ_AB-Unnamed_414
Genes (5): AP3M1, PTK2, TRIB1, VDAC1, ZNRF2

Column: NIHMS1554664-supplement-Sup_DataSet_4.xlsx-GO_SCZ_AB-Unnamed_415
Genes (5): ARHGAP45, CIB1, PPP1CB, STAT5B, WNT10B

Column: NIHMS1554664-supplement-Sup_DataSet_4.xlsx-GO_SCZ_AB-Unnamed_416
Genes (5): ANKFY1, CD34, LAT, OTUD7A, SLC36A4

Column: NIHMS1554664-supplement-Sup_DataSet_4.xlsx-GO_SCZ_AB-Unnamed_417
Genes (5): BBS1, IRS2, SLC26A11, SPDYE3, UBE2E1

Column: NIHMS1554664-supplement-Sup_DataSet_4.xlsx-GO_SCZ_AB-Unnamed_418
Genes (5): BICD2, BRMS1, PPME1, SGSH, USP38

Column: NIHMS1554664-supplement-Sup_DataSet_4.xlsx-GO_SCZ_AB-Unnamed_419
Genes (5): ATG9B, CTBP2, FGF3, UGT1A10, USP50

Column: NIHMS1554664-supplement-Sup_DataSet_4.xlsx-GO_SCZ_AB-Unnamed_420
Genes (5): IST1, MED16, PLEKHG7, TWF2, USP47

Column: NIHMS1554664-supplement-Sup_DataSet_4.xlsx-GO_MDD_FB-intersection
Genes (172): ABCC8, ACP3, AGK, AK2, ALS2, ANKIB1, AOC1, APBB1IP, ASB4, ASPM, ATP1A2, BAD, BAZ1B, BICD1, CACNA1G, CCDC68, CD38, CD4, CD40, CDC27, CDC45, CDKL3, CELSR3, CFLAR, CFTR, CLIP2, COPZ2, COX10, CPEB3, CPS1, CREBBP, CRY1, CTDP1, CTNNA1, DCUN1D1, DDX11, DENND1A, DNAH9, DNAJC11, DPM1, DSG2, DVL2, EIF2AK2, EIF4B, ELAC2, ERCC8, FBXL3, FBXL5, FGR, FKBP4, FLT4, FNIP2, FOXP1, FSTL3, FYN, GCLC, GNAT1, GSTO2, GUCY1B1, HDAC4, HDAC7, HERC1, HOXA11, HSPA5, HYAL2, IBTK, ICA1, INPP5A, ITGA2B, JARID2, KDM1A, KDM2B, KIF17, KITLG, KMT2E, KPNA6, KRIT1, LAP3, LASP1, LIMK1, LYPLA2, MAD1L1, MAP3K9, MARK3, MCOLN1, MCUB, MED24, MEF2C, MLXIPL, MRE11, MT3, MUSK, MYH13, NCAPD2, NDUFAB1, NFYA, NISCH, NLRP1, NOS1, NOX4, NR1H3, NR1H4, ORC1, OSBPL7, P2RX3, P2RX7, PAF1, PAFAH1B1, PARK7, PAX6, PDE4A, PEX3, PFN2, PGM3, PIK3C2A, PKD1, PLCG1, PLXND1, POLR2J, PON1, PPP1R12A, PPP2R5A, PPY, PRKAR2B, PROM1, PSMC1, PTBP1, PUM2, RAB27B, RALBP1, RECQL, REST, RHOA, RNF216, SCIN, SEMA3F, SEZ6, SIRT1, SLC22A16, SLC24A1, SLC4A1, SLC7A14, SNCA, SOX8, SPAST, SPI1, ST8SIA5, STAB1, STPG1, SYT7, TAC1, TAS2R8, TDP1, TFRC, TNFRSF1B, TRAPPC3, TTC19, TYR, UPF1, UQCRC1, VCL, VIM, WAPL, WIPI1, WNT16, WNT5A, YAF2, YTHDC2, ZFYVE16, ZMYND10, ZNF207, ZW10

Column: NIHMS1554664-supplement-Sup_DataSet_4.xlsx-GO_MDD_FB-Unnamed_10
Genes (212): ACACB, ACOT7, ACSM3, ACTA1, ACTB, AKAP8L, ANK1, ANKIB1, ANLN, ASB4, ATG16L1, ATP1A2, BAD, BAIAP2L1, BCL2L13, CACNA1G, CACNA1S, CACNA2D2, CALCR, CALCRL, CASR, CD38, CD4, CD8A, CD9, CDC27, CDC6, CELF2, CELF4, CENPK, CEP112, CFTR, CHADL, CHGA, CNTN1, CPSF1, CREBBP, CRY1, CSF3, CTDP1, CTNNA1, CTTNBP2, CUL1, CUL3, CX3CL1, CYP26B1, CYP51A1, DAG1, DCN, DDX11, DNAH5, DPEP1, DRD2, EIF3I, EIF4G3, ELAC2, ERRFI1, FBXL3, FCN1, FGF8, FKBP4, FOXC1, FOXN3, FOXP2, FYN, GBA2, GDE1, GGCT, GLS, GOPC, GSTP1, GUCY1B1, GUCY2C, HACD3, HDAC4, HGF, HRH3, HSCB, HSD17B6, HSPA5, HSPB6, IBTK, IGF1, IGSF21, IK, IL12RB1, INPP4A, INSRR, IP6K2, ISL1, JAG1, JARID2, KCNQ1, KDM1A, KDM7A, KLC1, KNSTRN, LAMA3, LASP1, LETMD1, LRP4, MAP3K9, MAP4K5, MARK3, MARK4, MATR3, MDH1, MED24, MEF2A, MEF2C, MTMR7, MYH13, MYOM2, NCKAP1, NFKBIA, NISCH, NR1H3, NR1H4, NRXN3, NUCKS1, OPRM1, P2RX3, P2RX4, P2RX7, PAF1, PAFAH1B1, PALM, PAX6, PCM1, PDE8A, PDS5B, PGM3, PHF20, PHLPP1, PHLPP2, PICK1, PIK3C2A, PIK3CB, PKD1, PKM, PKP2, PMPCB, POLR2J, PPP2R5A, PPP2R5B, PRKAR1A, PRKAR2B, PROM1, PSEN1, PTGES3, PTPRN, PTPRS, PUS7, RAB38, RABGAP1, RAD51, RANBP9, RAPGEF2, RBM5, RBX1, RFC2, RHOA, RIF1, RIMS1, RNF10, RNF14, RPS6KA5, SALL1, SCARB1, SCIN, SERINC1, SEZ6, SIRT1, SIRT4, SLC12A2, SLC24A1, SLC25A13, SLC4A1, SLC7A2, SLC7A8, SMARCE1, SNCA, SPAG9, SPAST, SPI1, ST3GAL5, SYPL1, SYT13, SYT7, TAC1, TACC3, TAS2R10, TAS2R8, TDP1, TFAP2B, TFAP2D, TFPI, TIA1, TOMM22, TPR, TRIT1, TRPA1, UFD1, UFL1, UPF1, USP13, USP36, USP4, VASH1, VIM, XBP1, ZW10

Column: NIHMS1554664-supplement-Sup_DataSet_4.xlsx-GO_MDD_FB-Unnamed_11
Genes (241): AARS1, ABCB4, ABCC8, ABHD12, ACTB, ADCY2, ADRB1, AKAP8L, ANLN, AOC1, APPBP2, ASB4, ASIC1, ATP1A2, AURKA, BANK1, BIRC5, BSN, CACNG4, CASR, CD38, CD40, CDC27, CDC5L, CDH1, CDH13, CDK14, CELSR3, CEP19, CHRD, CIT, CLSPN, CLTCL1, COL11A1, COX5B, CPEB3, CPS1, CREBBP, CRY1, CRY2, CS, CSF3, CSNK2A2, CTDP1, CTNNA1, CTNNA2, CTSC, CX3CL1, CYP46A1, DCUN1D4, DDX11, DNAJC2, DNM1, DNM1L, DNM2, DPEP1, DRD2, DRD3, DVL2, E2F1, EED, EIF2B3, EIF3L, ELMO2, ELOA, EP300, EPHB2, ERCC8, ERP44, EXOSC8, EZH2, FBXL3, FGFR3, FYN, GABRA1, GEMIN5, GOLGA3, GUCY1B1, GUCY2C, HACD3, HDAC9, HGF, HOMER1, HSP90AA1, HSPA5, HSPA9, HSPB6, HYAL2, ICA1, IGSF21, IL23A, IPO5, ITCH, ITPK1, JADE2, JAG1, KAT6A, KCNH2, KCNJ2, KCNN2, KCNQ1, KDM5A, KIF5A, KNL1, LARS2, LCP2, LDLR, LIG3, MACROH2A1, MAP4K5, MAPK8IP2, MAPRE2, MARK4, MAVS, MED24, MEF2A, MEF2C, MGST2, MTA3, MTFR1, MVP, MYLIP, NCAPD2, NCAPH2, NFKBIA, NFYC, NME5, NOS1, NOTCH3, NOX4, NR1H3, NR1H4, NRG1, OXT, P2RX4, P2RX7, PAFAH1B1, PARK7, PASK, PAX6, PDE6C, PDE8A, PEX16, PHF20, PIK3C2A, PIK3C3, PIK3CB, PITX1, PKD1, PKD2, PKP1, PMM1, POMC, PON1, PPP2R3A, PPP5C, PRKAR1A, PRKAR2B, PRKCH, PROM1, PROX1, PSEN1, PSEN2, PSMB1, PTBP1, PTK6, PTPRU, RAB11FIP3, RAB27B, RAB38, RABGAP1, RAD51, RALBP1, RAPGEF2, RCOR1, RHOA, RNF19A, RNF4, RORA, RPS6KA5, SAMM50, SCARB1, SCN4A, SDK2, SEC61A1, SEZ6, SLC22A16, SLC23A2, SLC25A13, SLC25A17, SLC4A11, SLC4A4, SLC7A8, SLC9A1, SNX1, SPA17, SPAST, SPATA7, SPI1, SRF, SRI, SRRT, ST6GALNAC5, STAB1, STRA6, STX12, SUDS3, SYNE2, SYT1, SYT13, SYT4, SYT7, TAC1, TAS2R10, TAS2R9, THRA, THRAP3, TLL2, TNFRSF12A, TNFRSF1B, TNFRSF9, TP53BP1, TP63, TRAPPC3, TRAT1, TRNT1, TRPS1, TRPV4, U2AF2, UBA6, UBR2, UPF1, UPP2, UQCRC1, USP2, VCL, WDR1, WNT5A, XRCC3, ZBTB46, ZNF207

Column: NIHMS1554664-supplement-Sup_DataSet_4.xlsx-GO_MDD_FB-Unnamed_12
Genes (256): AARS1, ABCC2, ABCC8, ACACB, ACOT8, ACSM2B, ACTB, ACTN1, ACVRL1, ADCY2, ADRB1, AKAP11, AKAP6, AKAP8L, ANO2, APAF1, ARHGEF7, ARRDC3, ASPM, ATG5, ATP11B, ATP1A2, ATP1B3, ATP2B1, ATP6V0A1, B4GALT6, BAIAP2L1, BCAR1, BID, BST1, BUB1B, CABP1, CACNA1G, CACNA1S, CACNA2D2, CACNG4, CALM3, CAMKK2, CAMTA1, CCAR1, CCDC88C, CCNE1, CD38, CD3D, CD40, CDC20, CDC7, CDH10, CDH13, CEP43, CFAP20, CFLAR, CKB, CLOCK, CLTCL1, CNTN5, COX8A, CPEB4, CREB1, CRTC1, CRY1, CRY2, CTDP1, CTNNA1, CTNNA2, CUL3, CUL7, CX3CL1, CYLD, CYP2W1, DCUN1D1, DDX11, DENND1A, DNAJB6, DNM1L, DNM2, DRD2, DRD3, DYNLL1, EIF3D, EP300, EPHB2, ERRFI1, ETV1, EXOC1, FBXL3, FGF8, FGFR2, FKBP1B, FOXP2, FYN, GABRA1, GBA2, GDAP1, GDE1, GEMIN5, GLRX2, GOPC, GPLD1, GRID2, GRIK5, GSK3B, GSTP1, GUCY1B1, HDAC4, HDAC7, HERC1, HES1, HGF, HIF1A, HOXA11, HPS4, HSPA5, IDI1, IGF1, IL34, ING3, INPP4B, INPP5A, ITGA3, JAG1, JAK2, KDM2B, KIF1B, KIF26A, KITLG, KMO, KMT2A, LEPR, LIMK1, LRP4, LY9, LYPLA2, MAP3K9, MAPK9, MARK4, MCUB, MED24, MEF2C, MEOX2, MICALL1, MLXIPL, MRE11, MTFR1, MVP, MYBPC2, MYLIP, NBN, NCALD, NCKAP5L, NENF, NOS1, NPTN, NR1H3, NR1H4, NRXN3, NUCKS1, NUDCD3, NUP160, OPRM1, OSBPL8, P2RX4, P2RX7, P2RY12, PAFAH1B1, PALM, PARK7, PAX6, PCBP4, PDE4C, PHF23, PKD1, PKP2, PLTP, PODXL, POLQ, PON1, PPP2R2C, PRKAR2A, PROX2, PSEN1, PTHLH, PTPRU, PUS3, PYCARD, RAB27B, RAB3B, RAD18, RAP1A, RAPGEF2, RAPSN, RARB, RASD2, RASSF1, RHOA, RNF14, RNF4, RNF7, ROS1, RPL11, RXFP2, SARS1, SDCCAG8, SELENON, SEMA6D, SFRP1, SIRT1, SIRT4, SLC25A13, SLC25A17, SLC44A2, SLC4A11, SLC6A2, SLC8B1, SLC9A1, SMARCD3, SPI1, SPTB, SREBF1, STBD1, SYNE2, SYT1, SYT7, TAC1, TACC3, TAL1, TAS2R1, TAS2R7, TBC1D22B, TEAD3, TGM1, THRA, THRAP3, TMEM163, TNFRSF1A, TOMM40, TRAF3, TRMU, TSHZ3, UFL1, UPF1, VAC14, VAPB, VCL, VPS35, VRK2, WDR1, WIZ, WNT5A, WNT8A, ZC3H3, ZFP36, ZFYVE16, ZMYND11, ZNF207, ZNF541

Column: NIHMS1554664-supplement-Sup_DataSet_4.xlsx-GO_MDD_FB-Unnamed_13
Genes (265): ABCC8, ACO2, ACTB, ACTN2, ACVRL1, ADCY7, ADRA1A, ADSS2, AGK, AKAP8L, AKR1B1, ANLN, APOB, AQR, ARRDC3, ASIC4, ATG101, ATP1B1, ATP1B3, B4GALNT1, BAG5, BMAL1, BRCA1, BSN, BST1, CACNA1G, CACNA1I, CACNA2D2, CACNG2, CACNG7, CAPRIN2, CASP1, CBY1, CCL26, CCNH, CD4, CD8B, CDC45, CDH9, CDK14, CDK6, CELF4, CELSR3, CKAP5, CNTLN, COG4, CORO1A, CPEB2, CREBBP, CROT, CUL3, CUL7, DAGLA, DDB2, DDX11, DHRS9, DLX5, DNAH5, DNM1, DNM2, DRD1, DRD3, DSG2, DSP, E2F1, E2F2, EEF1A2, EFNA2, EFNB2, EHD3, EIF3D, EIF5, ELMO2, EP300, EVI5, EZH2, FBXW11, FGF4, FGFR3, FKBP1A, FLT4, FOXP1, FTO, GABRA1, GCN1, GDAP1L1, GHSR, GLRX2, GNAS, GNPNAT1, GPD1L, GRIK3, GRM5, GRPEL1, GSDMD, GSTO2, HAGHL, HCK, HCN1, HDAC4, HES1, HGF, HNRNPC, HSPD1, HYDIN, ID2, IGF1, IGFBP5, IL23R, IL6, INSRR, ITGA2B, ITGB5, ITPR2, JAK2, KCNH2, KCNQ1, KDM1A, KDM3A, KIF2A, KLF15, KMT2A, L3MBTL2, LARP1, LARS2, LGMN, LRP1, LRP2, LRP4, MAP4K1, MAPK8IP1, MARK2, MAVS, MBD2, MCM6, MCOLN3, MEF2A, MEF2C, MEOX1, MNAT1, MRE11, MT3, MTHFD2, MYLIP, MYO16, MYO5A, MYO9A, MYOM1, NFATC1, NFE2L2, NLRP2, NOP53, NR1H3, NR1H4, NRG1, NRXN1, NSD2, NSUN2, NUP133, NUP160, OPN3, OSBPL3, OSBPL8, OTOA, P2RY6, PAFAH1B1, PDE4C, PDE8A, PDE8B, PER1, PGR, PI4K2B, PIK3CB, PIK3R2, PKD1, PLCH1, PLD1, PLOD3, PPP1R12B, PPP1R9B, PPP2R5C, PRKAR1A, PRKAR2A, PRKD2, PRORP, PSEN1, PTPRD, PTPRN, PTPRU, PUS7L, RAB11FIP3, RAB11FIP5, RAB14, RAB3B, RAD18, RANGAP1, RARB, RBM7, RERE, RFX3, RGS4, RHBG, RHOA, RIF1, RNF14, RNF216, RPL5, SALL1, SCARB1, SCIN, SETD5, SEZ6, SGIP1, SHOX2, SIRT1, SIRT2, SIRT4, SLC12A2, SLC26A4, SLC30A9, SLC44A5, SLC4A1, SLC67A1, SLC9A1, SLF2, SNCA, SNW1, SORCS3, SPAST, SPI1, SQSTM1, SRCAP, SREBF1, SRI, STRA6, SYT4, TACC3, TAOK3, TAS2R50, TAS2R9, TBXA2R, TIPIN, TMEM123, TMEM230, TNFRSF1A, TNN, TOLLIP, TOMM70, TP73, TRAF1, TRAPPC12, TRIB1, TUBE1, TYR, TYRP1, UBA5, UQCC3, VCAN, VMP1, VRK1, WAPL, YWHAE, ZBTB46, ZNF207, ZPR1

Column: NIHMS1554664-supplement-Sup_DataSet_4.xlsx-GO_MDD_FB-Unnamed_14
Genes (260): AACS, ABCA7, ABCC2, ABHD17B, ABHD5, ACACB, ACIN1, ACTB, ACTN2, ACVRL1, ADCY7, ADCYAP1R1, ADIPOQ, ADORA2A, ADRB2, AFTPH, ANK1, APLNR, ARID1B, ATG14, ATP1A2, ATP1A3, ATP1B3, ATP2B4, ATP6V0A1, ATP8B1, AURKB, AZIN2, B4GALT1, BAIAP2L1, BLTP3B, C12orf76, C1GALT1, CALCA, CAMK2D, CASR, CBL, CD40, CDC6, CDH13, CDK5RAP1, CDK5RAP3, CELF1, CFAP61, CKB, CLOCK, CNFN, CNGB1, CORO1A, CREB3, CRTAM, CRY2, CSMD1, CTDP1, CUL7, CXCR5, DAG1, DAZL, DDB2, DDHD2, DDX11, DLST, DMRTA2, DNM1L, DRD1, DRD2, E2F1, EEF1E1, EFHC1, EIF3J, EML1, EP300, ERBB3, ERCC8, ERI1, ERP29, ERRFI1, ESR1, ESRRB, EXOC3L4, FGF10, FGF20, FOXC2, FOXP1, FSCN1, FUZ, FYN, GNAS, GPLD1, GPRC5A, GRIK5, GRM5, GSTP1, GUCY2D, HNRNPD, HPS4, HSPA5, HSPH1, HTT, IDH3B, IL23R, INPP5F, INSRR, ISL1, ITPKB, ITPR1, KANSL3, KAT2B, KAT6A, KCNB1, KCNG1, KIF27, KIF2A, KITLG, LAMB2, LLGL2, LRMDA, LRP8, MAP2K1, MAP2K3, MAP4, MAPK1, MAPK8IP2, MBD3, MED24, MEF2A, MEF2C, MEGF10, METTL1, MMP2, MRE11, MSH2, MT3, MUSK, MYO5A, NAA50, NEDD8, NLGN1, NLRP12, NLRP2, NOS1, NOS2, NPY, NRG1, NSD2, NT5C2, NUCB2, OSBPL3, OXT, P2RX2, PAFAH1B1, PAX6, PCLO, PDE4B, PDE4D, PDE6C, PDE8B, PDK2, PEX11A, PGR, PHPT1, PIK3C2A, PIK3CB, PIK3CG, PIK3R2, PINK1, PKD2L1, PKM, PKP2, PLA2G10, PLCG1, PMM2, PNKD, PNPLA6, POLD3, POLR2B, POU4F1, PPARGC1A, PPID, PPP2R5C, PRKAA2, PRKAR2A, PRKAR2B, PRKCQ, PRKRIP1, PRODH, PROX1, PRRX1, PSMA4, PSMB4, PTPRC, RAB3B, RANBP3, RANGAP1, RAP1A, RARG, RASD2, RBFOX1, RBM14, RBX1, RERE, RHOA, RIOK2, RNF125, RNF14, RNF216, ROS1, RPS6KA5, SCIN, SCN1B, SEMA3C, SERPINE1, SHANK2, SLC25A39, SLC26A3, SLC26A4, SLC4A4, SLC6A13, SLC8A3, SMARCE1, SNCA, SORBS1, SOX8, SP100, SPAST, SPPL3, SREBF1, SSH1, ST8SIA6, STRN4, SUDS3, SUFU, SYNE2, SYT1, SYT10, TAB2, TACC3, TAOK3, TAS2R13, TAS2R5, TBXA2R, TFAP2B, TFDP2, TLX3, TMEM127, TNRC6B, TPR, TRIP11, TRPM2, TSPAN13, UBE2B, UBE2T, UFL1, VAMP2, VPS35, WNT5A, XPO1, YWHAE, ZPR1, ZW10
